Gene lists read by software from the paper's tables and supplementary files (Rummagene). Names were converted to human gene symbols, whatever the organism studied; row order is not kept.

Genes (36): DPP10, ARNT, IL6, CXCL12, GALNT3, DAPP1, IRAK1, MILR1, EIF5A, DGKZ, NFATC3, LILRB4, SIT1, PADI2, ICA1, IFNLR1, SH2D1A, FCRL3, FXYD5, ITM2A, ITGB6, BACH1, PRDX3, EDAR, IL12RB1, FGF2, IL10, JUN, SRPK2, IL5, TRIM5, ITGA6, TRAF2, PRKCQ, SPRY2, TANK
Column: mmc3.pdf-4-Plasma_protein_levels_NPX

Genes (37): DFFA, EIF4G1, CLEC7A, CDSN, CLEC4A, TRIM21, EGLN1, TPSAB1, PLXNA4, LY75, NCR1, CD83, KLRD1, HCLS1, CCL11, KRT19, HSD11B1, CLEC4C, GLB1, PRDX1, CLEC4G, CKAP4, PIK3AP1, PRDX5, HEXIM1, LAMP3, CLEC4D, BTN3A2, IRAK4, PTH1R, MGMT, ITGA11, CNTNAP2, PPP1R9B, MASP1, PSIP1, CXADR
Column: mmc3.pdf-5-FCRL6

Genes (17): SH2B3, CLEC6A, TREM1, CD28, LAG3, AREG, NF2, IRF9, DCBLD2, RIGI, KPNA1, STC1, NTF4, FAM3B, ZBTB16, DCTN1, BIRC2
Column: mmc3.pdf-6-HNMT

Paper: PMC11334649
